Paper: PMC9903524
Source: Rummagene, which extracts columns of genes from supplementary tables. Genes are given as human symbols even where the study used another organism, and not in the table's order.

Column: 13062_2023_358_MOESM3_ESM.xlsx-Sheet1-Supplementary_Table_S1_The_expression_correlation_of_the_cuproptosis-related_genes_and_the_cuproptosis_genes
Caption: that cuproptosis in HCC was dysregulated (Fig. 1A, B). By the Pearson relation analysis, 1**3**  Additional file 3: Table S1. The expression correlation of the cuproptosis-related genes and the cuproptosis genes
Genes (26): ACO2 ATP7B DBT DLAT DLD DLST DPYD FDX1 GCSH GLRX5 GLS LIPA LIPT1 LIPT2 MTF1 NDUFB10 NDUFB2 NDUFB6 NDUFC1 NDUFC2 NDUFV2 NLRP3 PLAT PPAT SDHB SLC31A1

Column: 13062_2023_358_MOESM3_ESM.xlsx-Sheet1-Unnamed_1
Genes (135): ABHD14A ACAD10 ACVR1 ADAM17 ADGRG6 ALS2 AMIGO1 ARK2N ARRDC3 ATG2B ATL2 ATP5PO AVEN BAG1 BCL2L11 BRD3 BTNL9 CCL4L2 CDH2 CFAP410 CLEC3B CLNS1A CNBP CYB5R1 DAAM1 DEXI DSG2 ECI1 EPB41L2 EPSTI1 ESCO1 ESS2 FABP4 FAM89B FGFRL1 FUBP3 GOLGA5 GUK1 H1-2 HDHD2 HDIP1 HPN HYAL1 IBA57 ID2 IGFBP3 INVS JADE3 KDSR KLF10 KLF11 LMAN1 LPCAT3 MAGI3 MAN1A1 MAN2A1 MAP1LC3A MDN1 MID1IP1 MIDEAS MLPH MRPL55 MYC MYL5 NAA60 NBN NCOA7 NDUFA3 NDUFS8 NDUFV3 NEK4 NT5E NUDCD1 NUDT8 OAS3 ODF2 ONECUT1 PDLIM1 PDXK PHF8 PIK3R3 PIN4 PLSCR1 PLSCR4 PRADC1 PRMT6 PRMT7 PYURF QNG1 RHPN2 RIOX2 RNF138 RNF19A RNF5 RNFT1 RRM2B RTN4R RWDD2B SEC24D SERF2 SERPINA3 SETX SH3BP5L SLC25A28 SLC25A32 SLC49A3 SMIM29 SNAP47 SNTA1 SOCS6 SORBS2 SPRN STARD10 SWSAP1 SYDE1 TAF2 TESK2 TMEM129 TMPRSS6 TOM1L2 TOP1MT TOR1A TRMT11 UQCR11 UROS VPS13A VPS18 VRK2 WDR83 WWP1 YES1 YJU2 ZCCHC14 ZCCHC2 ZFAND1
